Paper: PMC6349737
Gene lists read by software from the paper's tables and supplementary files (Rummagene). Names were converted to human gene symbols, whatever the organism studied; row order is not kept.

Column: fimmu-09-03135.nxml--Gene
Caption: as likely to increase the risk of cancer development, such as BRCA1, RABEP1, EP300, KDM**5**  Summary of whole exome sequencing results performed in CVID patients with lymphomaPMS2CTLA4PIK3CDTACIBRCA1
Genes (10): PIK3CD PRKCD NFKB2 NFKB1 CD19 PLCG2 ICOS PIK3R1 LRBA CTLA4

Column: fimmu-09-03135.nxml--Gene_symbol
Genes (5): BRCA1 CTLA4 PMS2 PIK3CD TNFRSF13B

Column: Table_1.DOCX-0-Group_4_Variants_in_IUIS-classified_genes_with_different_phenotypes_2
Caption: cancer susceptibility or as likely to increase the risk of cancer development, such as BRCA**1**  Click here for additional data file
Genes (17): STX11 KNL1 KDM5A RAG1 EXTL3 HOXA13 TNFRSF14 PMS2 ABCA4 LRBA RAD51D EP300 SOCS1 ARHGEF12 LYST CNTRL JUN
